Paper: PMC4935943 (part 1 of 3)
Gene lists read by software from the paper's tables and supplementary files (Rummagene). Names were converted to human gene symbols, whatever the organism studied; row order is not kept.

Column: srep28851-s3.xls-TP_6_vs_control-Receptor
Caption: Supplementary File 4
Genes (55): AR BMPR1B CD3E CD4 CD44 CD8A CSF1R CSF2RB EFNB2 EGFR EPOR ERBB2 ERBB3 ESR1 F2R F2RL1 FCER1A FGFR2 FRS2 FZD1 FZD2 FZD4 FZD9 GHR IFNAR1 IGF1R IL12RB2 IL13RA1 IL1R1 IL2RG IL4R IL6R IL6ST INSR ITGA9 ITGB4 KIT LEPR LPAR2 NGFR NTRK1 NTRK2 PDGFRA PDGFRB PLCG1 PPARA PPARG RAC1 TGFBR1 TGFBR2 TLR2 TLR4 TNFRSF1A TRA ZFYVE9

Column: srep28851-s3.xls-TP_48_vs_control-Receptor
Caption: Supplementary File 4
Genes (89): ACKR5 ACVRL1 AR CD28 CD36 CD3E CD4 CD44 CD8A CHRM2 CSF1R CSF2RB DRD2 EFNB2 EGFR EPOR EPS15 ERBB2 ERBB3 ESR1 ESR2 F2R F2RL1 FAS FCER1A FGFR2 FRS2 FZD1 FZD5 FZD6 GHR IFNAR1 IFNGR1 IGF1R IL12RB2 IL13RA1 IL1R1 IL2RG IL4R IL6R INSR ITGA6 ITGA9 ITGB4 ITPR1 KDR KIT LEPR LPAR2 LPL LRP8 MDFI MST1R MUSK NGFR NOTCH3 NOTCH4 NTRK1 NTRK2 PAWR PDGFRA PDGFRB PLCG1 PPARA PPARD PPARG PSEN1 PTCH1 PTPRR PTPRU RAC1 RAPGEF5 RBP1 RPSA SRPRA TGFBR1 TGFBR2 TGFBRAP1 TLR2 TLR4 TLR9 TNFRSF10B TNFRSF1A TNFRSF1B TNFRSF25 TNFRSF6B TRA VLDLR ZFYVE9

Column: srep28851-s3.xls-TP_96_vs_control-Receptor
Caption: Supplementary File 4
Genes (94): ACVRL1 AR BMPR1B CD28 CD36 CD3E CD4 CD44 CD8A CHRM2 CNR1 CSF1R CSF2RB EFNB2 EGFR EPOR EPS15 ERBB2 ERBB3 ESR1 ESR2 F2R F2RL1 FAS FCER1A FGFR2 FRS2 FZD1 FZD2 FZD5 FZD6 GHR GRIN2A IFNAR1 IFNGR1 IGF1R IL12RB2 IL13RA1 IL13RA2 IL1R1 IL2RG IL4R IL6R IL6ST INSR ITGA6 ITGA9 ITGB4 ITPR1 KDR KIT LEPR LPAR2 LPL LRP1 LRP5 LRP8 MDFI MST1R MUSK NGFR NOTCH3 NOTCH4 NTRK1 NTRK2 PAWR PDGFRA PDGFRB PLCG1 PPARA PPARD PPARG PSEN1 PTCH1 RAC1 RAPGEF5 RBP1 RPSA SRPRA SSTR2 TGFBR1 TGFBR2 TLR1 TLR2 TLR4 TLR7 TNFRSF10A TNFRSF10B TNFRSF1A TNFRSF1B TNFRSF25 TNFRSF6B TNFRSF9 TRA

Column: srep28851-s3.xls-TP_192_vs_control-Receptor
Caption: Supplementary File 4
Genes (102): ADORA1 AR BDKRB1 BMPR1A BMPR1B BMPR2 CD28 CD36 CD3E CD4 CD44 CD8A CHRM2 CHRNA7 CNR1 CSF1R CSF2RB DLL1 DRD2 EFNB2 EGFR EPOR EPS15 ERBB2 ERBB3 ESR1 ESR2 F2R F2RL1 FAS FCER1A FGFR2 FRS2 FZD1 FZD2 FZD4 FZD5 FZD6 FZD9 GHR GRIN2A IFNAR1 IFNGR1 IGF1R IL12RB2 IL13RA1 IL1R1 IL2RG IL4R IL6R IL6ST INSR ITGA6 ITGA9 ITGB4 ITPR1 KDR KIT LEPR LPAR2 LPL LRP1 LRP5 LRP8 MDFI MST1R MUSK NGFR NOTCH3 NOTCH4 NTRK1 NTRK2 PAWR PDGFRA PDGFRB PLCG1 PPARA PPARD PPARG PSEN1 PTAFR PTCH1 PTPRU RAC1 RAPGEF5 RPSA SDC1 SRPRA TGFB1I1 TGFBR1 TGFBR2 TLR1 TLR2 TLR4 TLR6 TNFRSF10B TNFRSF1A TNFRSF1B TNFRSF6B TNFRSF9 TRA ZFYVE9

Column: srep28851-s3.xls-TP_384_vs_control-Receptor
Caption: Supplementary File 4
Genes (95): ACVRL1 ADORA1 AR BMPR1A BMPR1B CD28 CD36 CD3E CD4 CD44 CD8A CHRM2 CNR1 CSF1R CSF2RB DLL1 DRD2 DRD3 EFNB2 EGFR EPOR EPS15 ERBB2 ERBB3 ESR1 ESR2 F2R F2RL1 FAS FCER1A FGFR2 FRS2 FZD1 FZD2 FZD4 FZD5 FZD6 FZD9 GHR GRM7 IFNAR1 IFNGR1 IGF1R IL12RB2 IL1R1 IL2RG IL4R IL6R IL6ST INSR ITGA6 ITGA9 ITGB4 KDR KIT LEPR LPAR2 LPL MDFI MST1R MUSK NGFR NOTCH3 NTRK1 NTRK2 PAWR PDGFRA PDGFRB PLCG1 PPARA PPARD PPARG PSEN1 PTPRR PTPRU RAC1 RAPGEF5 RPSA SDC1 SRPRA SSTR1 SSTR2 TGFBR1 TGFBR2 TLR1 TLR2 TLR4 TLR7 TLR9 TNFRSF10B TNFRSF1A TNFRSF1B TNFRSF9 TRA ZFYVE9

Column: srep28851-s3.xls-TL_48_vs_6-Receptor
Caption: Supplementary File 4
Genes (90): ACKR5 ACVRL1 ADRA2A AR BMPR1B CD28 CD36 CD3E CD4 CD44 CD8A CNR1 CSF1R CSF2RB DLL1 DRD2 EFNB2 EGFR EPOR ERBB2 ERBB3 ESR1 ESR2 F2R F2RL1 FAS FCER1A FGFR2 FRS2 FZD1 FZD2 FZD6 GHR IFNGR1 IGF1R IL12RB2 IL13RA1 IL1R1 IL2RG IL4R IL6R IL6ST INSR ITGA6 ITGA9 ITGB4 ITPR1 KDR KIT LEPR LPAR2 LPL LRP1 LRP8 MDFI MST1R NGFR NOTCH3 NOTCH4 NTRK1 NTRK2 PAWR PDGFRA PDGFRB PLCG1 PPARA PPARD PPARG PSEN1 PTPRR PTPRU RAC1 RAPGEF5 RBP1 RPSA SDC1 SSTR2 TGFB1I1 TGFBR1 TGFBR2 TGFBR3 TLR4 TNFRSF10A TNFRSF10B TNFRSF1A TNFRSF25 TNFRSF9 TRA VLDLR ZFYVE9

Column: srep28851-s3.xls-TL_96_vs_48-Receptor
Caption: Supplementary File 4
Genes (81): ACVRL1 AR BMPR1A BMPR1B CD28 CD36 CD3E CD4 CD44 CD8A CNR1 CSF1R CSF2RB DLL1 EFNB2 EGFR EPOR EPS15 ERBB2 ERBB3 ESR1 ESR2 F2R F2RL1 FAS FCER1A FGFR2 FZD1 FZD2 GHR IFNGR1 IGF1R IL12RB2 IL13RA1 IL1R1 IL2RG IL4R IL6ST INSR ITGA6 ITGA9 ITGB4 ITPR1 KDR KIT LEPR LPAR2 LPL LRP8 MAP3K13 MDFI MST1R NOTCH3 NOTCH4 NTRK1 NTRK2 PAWR PDGFRA PDGFRB PLCG1 PPARA PPARD PPARG PSEN1 PTCH1 RAC1 RBP1 RPSA SRPRA TGFB1I1 TGFBR1 TGFBR2 TLR2 TLR4 TLR7 TLR9 TNFRSF10B TNFRSF1A TNFRSF9 TRA ZFYVE9

Column: srep28851-s3.xls-TL_192_vs_96-Receptor
Caption: Supplementary File 4
Genes (83): ADORA1 AR BMPR1B CD28 CD36 CD3E CD4 CD44 CD8A CSF1R CSF2RB DLL1 DRD2 EFNB2 EGFR EPOR EPS15 ERBB2 ERBB3 ESR1 ESR2 F2R F2RL1 FAS FCER1A FGFR2 FRS2 FZD1 FZD2 FZD5 FZD7 FZD8 GHR IFNGR1 IGF1R IL13RA1 IL1R1 IL2RG IL4R IL6R IL6ST INSR ITGA6 ITGA9 ITGB4 KDR KIT LEPR LPAR2 LPL LRP8 MDFI MST1R NGFR NOTCH3 NOTCH4 NTRK1 NTRK2 PDGFRA PDGFRB PLCG1 PPARA PPARD PPARG PSEN1 PTCH1 PTPRR RAC1 RPSA SDC1 TGFB1I1 TGFBR1 TGFBR2 TGFBR3 TLR1 TLR2 TLR3 TLR4 TLR6 TLR7 TNFRSF1A TRA ZFYVE9

Column: srep28851-s3.xls-TL_384_vs_192-Receptor
Caption: Supplementary File 4
Genes (53): AR BMPR1A CD28 CD3E CD44 CD8A CSF1R CSF2RB EFNB2 EGFR EPOR ERBB2 ERBB3 ESR1 ESR2 F2R F2RL1 FCER1A FGFR2 FRS2 FZD2 FZD6 FZD9 IGF1R IL1R1 IL2RG IL6ST INSR ITGA6 ITGA9 ITGB4 KDR KIT LPAR2 LPL NGFR NTRK1 NTRK2 PDGFRA PDGFRB PLCG1 PPARA PPARD PPARG RAC1 RPSA TGFBR1 TGFBR2 TLR1 TLR4 TNFRSF1A TRA ZFYVE9

Column: srep28851-s2.xls-S2_-_SGBS_Crosstabs-Unnamed_2
Caption: Supplementary File 2
Genes (1700): A2M AAAS AARS2 AASS ABAT ABCA1 ABCA2 ABCD2 ABI2 ABL1 ACAA1 ACAA2 ACACA ACACB ACAD8 ACADM ACADSB ACADVL ACAT1 ACAT2 ACLY ACO1 ACO2 ACOT1 ACOT2 ACOT4 ACOT8 ACOX1 ACOX2 ACOX3 ACP2 ACSL1 ACSL3 ACSL4 ACSL5 ACSL6 ACSM3 ACSS2 ACSS3 ACTA2 ACTB ACTG1 ACTG2 ACTN1 ACTN4 ACTR1A ACVR1 ACVR1C ACVR2A ACVRL1 ADA ADAM17 ADCY2 ADCY3 ADCY6 ADCY7 ADCY9 ADH5 ADH6 ADIPOR1 ADIPOR2 ADK ADRA1B ADSL AGAP2 AGPAT4 AGPS AGT AGTR1 AHCTF1 AIFM1 AIFM2 AJUBA AK2 AK5 AKAP13 AKAP9 AKR1C3 AKT1 AKT2 AKT3 ALAS1 ALDH1A3 ALDH1L1 ALDH2 ALDH3A2 ALDH3B1 ALDH3B2 ALDH4A1 ALDH5A1 ALDH6A1 ALDH7A1 ALDH9A1 ALDOA ALDOC ALOX15 ALYREF ANAPC1 ANAPC10 ANAPC11 ANAPC13 ANAPC7 ANGPT1 ANGPTL4 AOC2 AOX1 AP1B1 AP1G1 AP1M1 AP1S1 AP1S2 AP2A1 AP2A2 AP2S1 AP3B2 AP3M1 AP3S1 AP4B1 APAF1 APEX1 APOE APP APRT AQP3 AQP7 AR ARAF ARFGAP1 ARFGEF2 ARHGDIA ARHGEF2 ARHGEF6 ARHGEF7 ARID3A ARNT ARPC1B ARPC2 ARPC3 ARPC4 ARPC5L ARRB1 ARRB2 ASAH1 ASAP1 ASNS ASS1 ATF2 ATF3 ATF4 ATP1A1 ATP1A2 ATP1B3 ATP2A3 ATP5F1A ATP5F1B ATP5F1C ATP5F1E ATP5MC1 ATP5MC2 ATP5MC3 ATP5ME ATP5MF ATP5MG ATP5PB ATP5PD ATP5PF ATP5PO ATP6AP1 ATP6V0A1 ATP6V0A2 ATP6V0B ATP6V1A ATP6V1B1 ATP6V1C1 ATP6V1E1 ATP6V1E2 ATP6V1G1 ATP6V1H ATRIP AUH AURKA AURKB AXIN1 AXIN2 B2M BACE1 BAD BAG4 BAK1 BAMBI BATF3 BAX BBC3 BCAR1 BCAS2 BCAT1 BCAT2 BCHE BCKDHA BCKDHB BCL2 BCL2L1 BCL2L14 BCL2L2 BCL6 BCR BDH1 BDNF BGN BHLHE40 BHLHE41 BIRC5 BMAL1 BMP4 BMPR1B BNIP3 BNIP3L BOC BRAF BRCA1 BTG2 BUB3 CA2 CA4 CACNA1C CALM1 CALM3 CAMK1 CAMK2D CAPN2 CAPNS1 CARD11 CASK CASP1 CASP3 CASP7 CASP8 CAT CAV1 CAV2 CBL CBLB CCL17 CCL2 CCL5 CCN1 CCN2 CCNA2 CCNB1 CCNB2 CCND1 CCND2 CCND3 CCNE1 CCNE2 CCNG1 CCNG2 CCNH CCNO CCNT2 CCT3 CCT5 CD2 CD247 CD28 CD34 CD36 CD3E CD4 CD44 CD68 CD79B CD9 CDC20 CDC25B CDC42 CDC45 CDC6 CDC7 CDH2 CDK1 CDK2 CDK5 CDK5RAP2 CDK6 CDK9 CDKN1B CDKN2A CDKN2B CDKN2C CDO1 CEBPA CEBPB CEBPD CENPB CENPL CENPN CEP135 CEP43 CEP63 CEP72 CETN2 CFL2 CHD7 CHEK1 CHEK2 CHMP2A CHMP2B CHMP4A CHST3 CHST7 CITED2 CKB CKMT1B CKS1B CLASP1 CLDN1 CLIP1 CLN3 CLOCK CLTA CLTCL1 CNR1 COASY COL15A1 COL16A1 COL18A1 COL1A1 COL1A2 COL24A1 COL4A5 COL4A6 COL5A1 COPS5 COX10 COX5A COX6A1 COX6B1 COX6C COX7A2 COX7A2L COX7B COX7C CPEB1 CPSF1 CPSF3 CPT1A CPT1B CPT1C CPT2 CRADD CRAT CREB1 CREB3L1 CREB3L2 CREB5 CRK CRY2 CS CSDE1 CSF1 CSF1R CSF2RA CSF2RB CSK CSNK1A1 CSNK1D CSNK1E CSNK2A1 CSNK2A2 CSPG4 CTLA4 CTNNA1 CTNNB1 CTPS1 CTSB CTSC CTSD CTSK CUL1 CUL4A CUL4B CUL7 CUX1 CXCL1 CXCL12 CYC1 CYCS CYFIP2 CYP26A1 CYP27A1 D2HGDH DAAM2 DAB2 DAG1 DAXX DBI DBT DCN DCP1A DCTN3 DDB2 DDIT3 DDX42 DECR1 DECR2 DEPTOR DET1 DGKD DGKZ DHPS DHRS4 DHRS9 DHX15 DHX16 DIABLO DIAPH1 DIAPH3 DKK1 DLAT DLD DLL1 DLST DMTF1 DNA2 DNAJA3 DNM2 DOCK11 DOCK7 DOLK DPAGT1 DPM3 DTX1 DTX3 DUSP1 DUT DVL1 DVL2 DVL3 E2F2 E2F5 EARS2 ECH1 ECHS1 ECI1 EDN1 EDNRA EDNRB EEF1A1 EEF1B2 EFNA1 EFNB1 EFNB2 EFTUD2 EGFR EGLN1 EGR2 EHD4 EHHADH EIF2A EIF2B5 EIF2S2 EIF3B EIF3E EIF3F EIF3H EIF3J EIF3K EIF4A1 EIF4A2 EIF4B EIF4G1 EIF4G3 EIF5A2 ELAVL1 ELK1 ELMO1 ELMO2 ELOA ELOC ELOVL6 ENAH ENDOG ENG ENO1 ENO2 EPHA2 EPHA3 EPHA4 EPHB1 EPHB2 EPHB4 EPHX2 EPOR EPS15 EPS15L1 ERBB2 ERBB3 ERCC1 ERCC4 ERCC5 ERCC6 ERCC6L ERCC8 ESR1 ESRRA ETFA ETFB ETS1 ETV5 EXT1 EZR F10 F11R F2R F2RL1 F2RL2 F5 F8 FABP4 FABP5 FADS1 FADS2 FAF1 FAH FANCD2 FANCL FAR2 FARS2 FAS FASN FAT1 FBLIM1 FBXO3 FBXO4 FBXO5 FBXW4 FCER1A FCER1G FDFT1 FECH FEN1 FES FGF2 FGF5 FGF9 FGFR2 FGR FKBP1A FLAD1 FLNA FN1 FOS FOSB FOSL1 FOSL2 FOXO1 FOXO3 FPGS FPR1 FRAT2 FRS2 FRS3 FTH1 FURIN FYN FZD1 FZD2 FZD4 FZD5 FZD6 FZD7 FZD8 FZD9 G6PD GAA GAB2 GADD45A GADD45B GADD45G GALT GAPDH GAS1 GATA2 GCDH GCH1 GCK GCLC GDF15 GEMIN4 GEMIN5 GEMIN6 GFPT2 GFRA1 GGA2 GGT1 GHR GIT1 GK GLA GLI2 GLUD1 GLUL GLYCTK GMPR2 GNA11 GNA12 GNAI2 GNAQ GNB1 GNG2 GOT1 GP1BA GP1BB GPAM GPAT2 GPD1 GPD1L GPHN GPI GPX1 GPX3 GPX4 GRB10 GRB14 GRB2 GRHPR GRIN2A GRK2 GSK3B GSN GSPT2 GSR GSTA4 GSTK1 GSTM4 GSTO1 GSTT1 GSTZ1 GTF2A2 GTF2B GTF2E2 GTF2H3 GTF2H4 GTF3C2 GUSB GYG2 GYS1 H2AC19 H2AC20 H2AC6 H2AC8 H2AX H2BC11 H2BC12 H2BC3 H2BC5 H3-3A H3C10 H3C13 H3C4 H3C7 H4C11 H4C15 H4C8 H6PD HACL1 HADH HADHA HADHB HAGHL HBEGF HBP1 HCCS HCLS1 HDAC1 HDAC11 HDAC3 HDAC5 HDAC6 HDAC7 HDAC8 HDAC9 HERC1 HES1 HHIP HIBADH HIC1 HIP1 HIP1R HIPK2 HK2 HLA-A HLA-DRA HMBS HMGA1 HMGCS1 HMGCS2 HMOX1 HNMT HNRNPA1 HNRNPA1L2 HNRNPA3 HNRNPD HNRNPH1 HNRNPM HPRT1 HS6ST1 HSD17B10 HSD17B4 HSP90AA1 HSPA1A HSPA2 HSPA5 HSPA8 HSPB1 HSPB2 HSPD1 HYAL1 IARS1 IARS2 ICAM1 ICAM3 ID1 ID2 IDE IDH1 IDH2 IDH3B IDH3G IFNAR1 IFNGR1 IGF1 IGF1R IGF2R IGFBP2 IGFBP3 IGFBP4 IGFBP5 IGFBP6 IGSF5 IL12A IL12RB2 IL13RA1 IL13RA2 IL15 IL15RA IL1A IL1B IL1R1 IL1R2 IL2RG IL4R IL5RA IL6 IL6R IL6ST IL7R ILK IMPDH1 IMPDH2 INPP5J INPP5K INSR IRAK1 IRAK3 IRF4 IRS1 IRS2 IRS4 ITGA10 ITGA3 ITGA5 ITGA6 ITGA7 ITGA9 ITGAV ITGB1 ITGB4 ITGB5 ITGB7 ITK ITPR1 ITPR2 ITPR3 ITSN1 IVD JAG1 JAG2 JAK1 JAK2 JAM3 JMJD7-PLA2G4B JUN KARS1 KAT2A KAT2B KAT5 KDR KIDINS220 KIF20A KIF2A KIT KITLG KLHL20 KMT5C KRT18 KYNU LAMA1 LAMA2 LAMA3 LAMA4 LAMA5 LAMB1 LAMB2 LAMB3 LAMC2 LAMC3 LAMP2 LARS1 LARS2 LBR LCK LCMT2 LCP2 LDHA LDLR LDLRAP1 LEP LEPR LIG3 LIMK1 LIMS1 LIMS2 LIPE LMNA LMNB1 LMNB2 LMO4 LPAR1 LPAR2 LPAR3 LPIN1 LPL LRP5 LRP8 LRPAP1 LSM2 LSM3 LSM4 LSM5 LTA LY96 LYN MAD1L1 MADD MAGED1 MAN2B1 MAOA MAP1B MAP2K1 MAP2K4 MAP2K5 MAP2K6 MAP2K7 MAP4K2 MAP4K4 MAPK1 MAPK10 MAPK11 MAPK14 MAPK3 MAPK7 MAPK9 MAPKAP1 MAPKAPK2 MAPT MARCKS MAT2A MAX MCCC1 MCF2 MCM10 MCM2 MCM3 MCM4 MCM5 MCM6 MCM7 MDH1 ME1 ME2 MEF2A MEF2C MEF2D MET MGAT3 MGP MGST1 MGST3 MID1 MKNK2 MLH1 MLST8 MLYCD MMAB MME MMP1 MMP14 MMP2 MMP3 MMUT MOCS1 MPV17 MRAS MRE11 MSN MST1 MST1R MT2A MTA1 MTA3 MTHFD1 MTHFD1L MTHFD2 MTHFD2L MTHFS MTOR MTX1 MUTYH MVD MVK MXD4 MYB MYBL2 MYC MYH10 MYH11 MYH9 MYL12A MYL5 MYL9 MYLK MYO6 NADSYN1 NAPA NCBP1 NCBP2 NCK1 NCOA1 NCOA2 NCOA4 NCOR2 NCSTN NDEL1 NDRG1 NDUFA1 NDUFA10 NDUFA12 NDUFA13 NDUFA2 NDUFA6 NDUFA7 NDUFA8 NDUFA9 NDUFB1 NDUFB2 NDUFB3 NDUFB4 NDUFB5 NDUFB6 NDUFB9 NDUFS2 NDUFS3 NDUFS4 NDUFS5 NDUFS7 NDUFS8 NDUFV1 NDUFV2 NDUFV3 NECAP1 NECTIN2 NEDD4L NET1 NEU1 NF1 NFATC1 NFATC3 NFKB1 NFKBIA NFS1 NFYA NFYC NGF NGFR NME1 NME3 NNT NOTCH1 NOTCH2 NOTCH3 NOTCH4 NPAS2 NPC1 NQO1 NR1H3 NR3C1 NR3C2 NRAS NRG1 NRK NRP1 NRP2 NSMAF NT5C1B NT5C3A NT5E NTF3 NTRK1 NTRK2 NUCLEOLIN NUF2 NUP107 NUP188 NUP210 NUP35 NUP37 NUP42 NUP43 NUP88 NXF1 OCRL ODC1 OGDH OPLAH ORC2 ORC3 OXA1L OXCT1 PABPC1 PAG1 PAICS PAK1 PAK6 PANK1 PANK3 PAOX PARD3 PARD6A PARK7 PARVA PC PCCA PCCB PCK1 PCM1 PCNA PCNT PCSK1 PDE3B PDE4D PDE8A PDE9A PDGFC PDGFD PDGFRA PDGFRB PDHA1 PDHB PDHX PDK1 PDK3 PDP2 PDSS1 PDSS2 PDXK PDZK1 PEBP1 PECAM1 PECR PER1 PER2 PEX11A PEX11B PEX16 PEX2 PEX26 PEX5 PEX6 PEX7 PFKFB1 PFKFB3 PFKFB4 PFKM PFKP PGD PGF PGK1 PGM1 PGM2 PHGDH PHKA1 PHKA2 PHKB PHKG2 PHYH PI4K2B PI4KA PI4KB PIAS1 PIAS4 PICALM PIGC PIGK PIGN PIGO PIGQ PIGS PIGT PIK3C2A PIK3C2B PIK3CB PIK3R1 PIM1 PIM2 PIP5K1A PIR PITX2 PKLR PKM PKMYT1 PLA2G12A PLA2G4A PLA2G6 PLAAT3 PLAT PLAU PLAUR PLCB1 PLCB2 PLCB4 PLCD1 PLCE1 PLCG1 PLD2 PLD3 PLD6 PLIN1 PLIN2 PLK4 PLOD2 PLPP1 PLPP3 PLRG1 PLTP PMAIP1 PML PMS2 PMVK PNPO POLA1 POLB POLD1 POLD2 POLD3 POLR1C POLR2B POLR2C POLR2G POLR2H POMC POU5F1 PPARA PPARD PPARG PPARGC1A PPAT PPIE PPIH PPIL2 PPM1D PPP1CA PPP1CB PPP1CC PPP1R12B PPP1R14A PPP1R14B PPP1R15A PPP2R1B PPP2R5A PPP2R5C PPP3CA PPP3CB PPP3CC PPP3R1 PQBP1 PRCP PRDX5 PRIM1 PRKAA1 PRKAB2 PRKACA PRKAG1 PRKAG2 PRKAR1A PRKAR2A PRKCA PRKCD PRKCE PRKCZ PRKD1 PRKDC PRKN PRMT1 PROS1 PRPS2 PRR5 PSAT1 PSEN1 PSEN2 PSENEN PSMA1 PSMA2 PSMA4 PSMA6 PSMB1 PSMB10 PSMB3 PSMB5 PSMB8 PSMB9 PSMC1 PSMC4 PSMC6 PSMD1 PSMD10 PSMD11 PSMD12 PSMD13 PSMD4 PSMD8 PSME1 PSME3 PSMF1 PSPH PTCH1 PTEN PTGDR PTGER2 PTGER3 PTGES PTGES2 PTGFR PTGIR PTGS2 PTHLH PTK2B PTPN1 PTPN11 PTPN13 PTPRA PTPRC PTPRF PTTG1 PUM1 PXMP2 PYCARD PYCR1 PYGB PYGL QDPR RAB27A RAB2A RAB6A RAB7A RAB8A RAC1 RAC2 RAC3 RAD17 RAD21 RAD9A RAF1 RALB RAP1B RAPGEF1 RARA RARB RARS2 RASA1 RASA4 RASGRP1 RB1 RBBP4 RBL2 RBMX RDX RELN RETSAT REV3L RFC4 RFC5 RGCC RHEB RHOA RHOQ RNF144B ROCK2 ROR2 RPA1 RPA2 RPL10 RPL10A RPL11 RPL12 RPL13 RPL15 RPL17 RPL18A RPL19 RPL21 RPL22 RPL23A RPL24 RPL26 RPL26L1 RPL27A RPL29 RPL30 RPL31 RPL34 RPL35A RPL36 RPL36A RPL39 RPL4 RPL41 RPL6 RPL7 RPL7A RPL8 RPL9 RPLP0 RPS12 RPS13 RPS14 RPS15 RPS15A RPS16 RPS17 RPS18 RPS2 RPS20 RPS24 RPS26 RPS27 RPS27A RPS29 RPS3A RPS4X RPS4Y1 RPS6 RPS6KA2 RPS6KA5 RPS6KB1 RPS6KB2 RPS7 RPS8 RPSA RRM2 RRM2B RUNX1 RUNX1T1 RUVBL2 RXRA RXRB S1PR1 SAA1 SAMM50 SAP18 SCARB2 SCD SCD5 SCP2 SDC1 SDC2 SDC3 SDC4 SDCBP SDHA SDHB SDHC SDHD SEC22B SEC23A SEC24B SEC24C SEH1L SELP SEPSECS SERPINE1 SESN1 SF3B1 SF3B3 SF3B6 SFRP1 SGK1 SGMS1 SH2B1 SH2B3 SH3GLB1 SH3KBP1 SHC1 SHMT1 SHMT2 SHTN1 SIAH1 SIRT2 SKP1 SKP2 SLC11A2 SLC12A2 SLC16A3 SLC23A2 SLC25A1 SLC25A10 SLC25A11 SLC25A20 SLC25A5 SLC27A1 SLC28A1 SLC29A1 SLC29A3 SLC29A4 SLC2A1 SLC2A3 SLC2A4 SLC2A5 SLC2A8 SLC30A5 SLC37A4 SLC6A8 SLC9A1 SMAD3 SMAD6 SMARCE1 SMC3 SMN1 SMO SMPD1 SMURF1 SMURF2 SNAI2 SNAP25 SNAP29 SNAPC3 SNAPIN SNCA SNCAIP SNF8 SNRNP40 SNRNP70 SNRPA SNRPA1 SNRPB SNRPC SNRPF SNU13 SNW1 SNX5 SOCS1 SOCS2 SOCS3 SOD2 SORBS1 SORT1 SOS1 SP1 SPDL1 SPHK1 SPHK2 SPR SPRED2 SPRY1 SPTBN1 SQLE SQSTM1 SREBF1 SRP14 SRP54 SRP68 SRP9 SRPRA SRPRB SRRM1 SRSF10 SRSF3 SRSF5 SRSF6 SRSF7 SRY SSRP1 STAG2 STAM STAM2 STAT2 STAT3 STAT4 STAT5A STAT5B STAT6 STEAP3 STUB1 STX18 STX1A STX6 STX7 STX8 SUCLA2 SUCLG1 SUCLG2 SUN2 SVIL SYF2 SYK SYNJ2 TAF12 TAF1B TAF4 TAF6 TBCA TBP TBX21 TCF7L1 TCF7L2 TCIRG1 TDG TEC TEK TERF2 TERF2IP TFPI TFRC TGFB1I1 TGFB2 TGFB3 TGFBI TGFBR1 TGFBR2 TGFBR3 TGIF1 TGM2 THBS1 THOC3 THRA THRB THTPA THY1 TIAM1 TIAM2 TIGAR TIMM17A TIMM17B TIMP1 TIMP3 TIRAP TJP2 TK2 TKT TLE1 TLE5 TLN2 TLR1 TLR2 TLR3 TLR4 TMLHE TNC TNFAIP3 TNFRSF10A TNFRSF10B TNFRSF10D TNFRSF1A TNFRSF1B TNFRSF21 TNFSF10 TNIK TNK2 TNS1 TOLLIP TOMM22 TOMM40 TOMM40L TOMM70 TP53INP1 TPK1 TPM1 TRA TRAF1 TRAF2 TRAF6 TRIAP1 TRIM24 TRIM37 TRIP10 TRIP6 TRMT11 TRPV1 TSC1 TUBA1A TUBA1C TUBA4A TUBB TUBB3 TUBB6 TUBG1 TWIST1 TXN TXNDC12 TXNDC5 TXNIP TYK2 TYMP TYMS U2SURP UBA2 UBA3 UBB UBC UBE2A UBE2C UBE2D2 UBE2D4 UBE2E1 UBE2E2 UBE2E3 UBE2G1 UBE2G2 UBE2J2 UBE2L3 UBE2L6 UBE2Q1 UBE2T UBE3A UBE3B UBE3C UBE4B UBOX5 UCHL5 UCP2 UGCG ULK1 UNC5B UPF2 UPF3B UQCR10 UQCRB UQCRC1 UQCRC2 UQCRFS1 UQCRH UQCRQ UROS USP6NL VAMP2 VAMP7 VAMP8 VARS1 VASP VAV1 VCAM1 VCAN VCL VDAC3 VDR VEGFB VEGFD VLDLR VPS25 WASF3 WASL WEE1 WNT5A WWP1 XAB2 XPA XPC XRCC1 XRCC5 YARS2 YWHAE YWHAH YWHAZ ZBTB16 ZFP36 ZFYVE9 ZMAT2 ZMAT3 ZYX

Column: srep28851-s2.xls-S3_-_SGBS_DE_probes-Unnamed_1
Caption: Supplementary File 2
Genes (847): A4GALT AACS AASDH ABCC6 ABCD3 ABHD3 ABHD6 ABL2 ABLIM3 ABTB2 ACACB ACKR3 ACOT7 ACSL1 ACSL3 ACTR5 ACVR1B ADAMTS6 ADAMTS9 ADAP2 ADK ADORA2B ADPGK ADPRM ADRA1B AFAP1 AGAP4 AGTR1 AIRIM AKAP12 AKAP13 AKAP4 AKR1C2 AKR1C3 AKR1C4 ALDH3A2 ALOX5AP AMER1 ANG ANGPTL4 ANKRD1 ANKRD13D ANKRD16 ANKRD28 ANKRD46 ANKRD9 AOX1 APAF1 APOD APOL1 ARHGAP22 ARHGEF19 ARHGEF2 ARK2C ARL4A ARL6IP6 ARL8A ARMC8 ARNT2 ARRDC3 ASAH2B ASB13 ATAD2 ATAD2B ATG16L1 ATL2 ATL3 ATOH8 ATOSB ATP1A1 ATP1B3 ATP6V1B1 ATRIP ATXN2L AVPI1 AXIN2 B3GNT2 B4GALT5 BAAT BACE1 BAG3 BAK1 BAMBI BCAR3 BCDIN3D BCL2L1 BCL3 BDKRB1 BET1L BHLHE40 BMI1 BNIP3L BORA BRI3BP BRICD5 BRMS1 BTG2 C11orf68 C11orf87 C11orf96 C12orf76 C19orf18 C1QTNF1 C1orf198 C1orf21 C3orf18 C3orf70 C5 C5orf34 CACNA1C CALCRL CAPN3 CAPN5 CARD10 CARMIL1 CBX2 CCDC178 CCDC77 CCIN CCL13 CCL2 CCN1 CCND2 CCNE1 CCNO CCS CDAN1 CDC42EP2 CDC42EP3 CDC42EP4 CDKL4 CDR2L CEBPD CELSR3 CEP19 CEP44 CEP68 CEP95 CERS6 CFAP20DC CFAP96 CHD7 CHIC2 CHKA CHMP1B CHMP6 CHN1 CHST10 CHST3 CHST7 CIDEC CKS2 CLDN15 CLDN23 CMSS1 CMTM4 CMTM8 CNKSR3 CNN2 CNOT6L CNST COL18A1 COPS8 CPD CPEB1 CPSF4L CRISPLD2 CRY2 CRYGS CSMD2 CSNK1D CSRNP1 CSRP2 CSTF1 CSTF3 CUL4B CXCL1 CXCL2 CXCL8 CYP27B1 DAB2 DACH1 DACT1 DACT3 DCXR DDIT4 DDIT4L DHX36 DIXDC1 DLC1 DLL1 DNA2 DNAJB8 DUS3L DUSP1 DUSP14 DUSP5 EBAG9 ECE2 ECHDC3 EDA EDN1 EEPD1 EFNA4 EGFR EGLN1 EGR2 EGR4 EIF4EBP2 ELF1 ELL2 ELOA ELP2 ENC1 ENGASE ENPEP EPB41L3 EPB41L5 EPHA4 EPHB1 EPHB4 EPOP ERCC4 ERCC6 ERRFI1 ESAM EVA1A EVA1C EYA3 F12 F2RL1 FADS1 FAM110B FAM117B FAM131A FAM161A FAM167A FAM222B FAM43A FAM53B FBLIM1 FBXO32 FCGBP FGF2 FGF5 FGFR1 FHL3 FHOD3 FILIP1L FJX1 FKBP4 FMNL2 FOS FOSL1 FOXD1 FOXF2 FOXN2 FOXO1 FOXO3 FOXQ1 FRAT2 FRMD3 FRMD4A FRMD6 FRMD8 FST FYN FZD4 FZD9 G0S2 GABARAPL1 GABBR1 GABBR2 GADD45A GADD45B GALM GALNT8 GAR1 GAS1 GASK1B GBP1 GCC1 GCNA GFOD1 GFRA2 GK GK5 GLCE GLIS3 GLOD5 GLS GLUD1 GMEB1 GNB1L GNG2 GPAM GPBAR1 GPCPD1 GPER1 GPR180 GPSM2 GPT2 GRAMD4 GRB14 GRIA4 GSKIP GTF2IRD1 HAND2 HAS2 HBEGF HDHD3 HELZ2 HES4 HES7 HEYL HGF HINFP HIP1R HIPK2 HIVEP1 HLA-DRA HMGB3 HOXA10 HOXA5 HOXB3 HOXB5 HS6ST1 HSD11B1 HSPA12A HSPA4L ICA1 ICAM3 ID1 ID3 IDH1 IER3 IER5L IFIT1 IFIT2 IFIT3 IFT54 IGF1R IGSF5 IL12A IL17RE IL18R1 IL1A IL1B IL1R1 IL6 IMPA2 ING1 INKA1 INSIG1 INSM1 INSYN2A IRAK3 IRF2BPL IRF9 IRS2 ISCA1 ISG20 ITPR1 ITPRIP ITSN1 JAK2 JARID2 JMY JUN KATNAL2 KBTBD3 KCNE4 KCNIP3 KCNRG KCTD21 KIF13B KIFBP KLF15 KLF2 KLF6 KLF9 KLHL29 KLHL3 KLHL9 KNSTRN KRT12 KRT33A KRTAP1-3 KRTAP1-5 KRTAP16-1 LATS2 LDLR LDLRAD3 LFNG LHFPL2 LIMCH1 LIN7B LIX1L LMCD1 LMO3 LOXHD1 LPAR1 LRRC20 LRRC32 LRRC58 LRRN3 LSMEM1 LURAP1L MAGEH1 MAP3K4 MAP3K8 MAP6D1 MAPK1IP1L MARCHF4 MAT2B MBP MCF2 MCF2L2 MCL1 MEDAG MEIS2 METTL13 MFHAS1 MFSD6 MGAT3 MGST1 MID1 MID2 MINK1 MLPH MLYCD MMD MOB1A MOCS1 MPP1 MRGPRF MRPL55 MRTFA MSC MT1E MT1M MT1X MTARC1 MTERF3 MTFP1 MTMR10 MTSS1 MYLIP MYPOP NAA35 NAMPT NAV2 NAV3 NBEA NCALD NEDD4 NFIA NFIL3 NFKBIA NFX1 NGF NHERF1 NKD2 NKIRAS1 NLRC4 NOCT NOLC1 NPHP3 NPHP4 NPTX1 NR2F1 NR4A2 NRCAM NTF3 NUAK1 NUDT16 NUDT6 NUDT8 NUP155 NUP98 OARD1 ODC1 OGA OGFRL1 OR11G2 OR13C9 OR4S1 OR7C2 OSBPL5 OSER1 OVGP1 OXCT2 OXNAD1 P2RY11 PACSIN2 PAG1 PALMD PANK1 PCF11 PCNX1 PCTP PDE4D PDE7B PDGFRL PDK4 PDLIM5 PDRG1 PDZD7 PDZD8 PDZRN3 PER1 PFKFB4 PGM2L1 PHC2 PHF20 PHLDA1 PHLDB1 PID1 PIK3C2B PIK3R1 PIM1 PIM2 PIP4P2 PITPNC1 PIWIL4 PKDCC PKHD1L1 PLAC8L1 PLAT PLAU PLCD1 PLCD4 PLEC PLIN2 PLXNA2 PLXNA4 PMP22 POLR2H POLR3C POLR3K POMGNT2 POR POU2F2 PPAT PPM1B PPP1R10 PPP1R15A PPP1R18 PPP1R3C PPP2R2C PPP4R3A PPTC7 PRDM1 PRDM2 PRDM8 PRICKLE2 PRKX PRMT6 PROM1 PRR5L PRRG1 PRRT1 PSD3 PSRC1 PTEN PTGER2 PTGES PTGS2 PTH2 PTHLH PTPDC1 PTPRG PYGB RAB20 RAC3 RADIL RADX RANBP10 RASD1 RASGRP1 RASL11B RASSF1 RASSF4 RBM14 RBMS1 RCAN1 RCBTB1 REPS2 RESF1 REV3L RFTN2 RFWD3 RGCC RGMB RGS2 RGS4 RHBDL1 RHOU RHPN2 RIMKLB RIN2 RIOK2 RNF103 RNF115 RNF122 RNF145 RNF150 RNF4 RPAP1 RPUSD2 RUSC2 RYBP S100P S1PR3 SAP130 SARS2 SAT1 SCAMP5 SCHIP1 SDCCAG8 SDIM1 SDSL SEC14L1 SEC14L2 SEC31B SELENOK SEMA5A SEMA6C SERPINB2 SERTAD2 SESN1 SETDB2 SGK1 SH2D3C SH3PXD2B SH3RF3 SH3TC1 SHC4 SHROOM3 SIK1 SIK2 SIPA1L2 SKIDA1 SLBP SLC10A7 SLC14A1 SLC22A23 SLC25A18 SLC25A25 SLC25A28 SLC25A29 SLC25A34 SLC26A6 SLC27A3 SLC2A13 SLC2A4RG SLC35F2 SLC38A9 SLC39A13 SLC43A2 SLC44A1 SLC45A1 SLC5A6 SLC66A2 SLC7A2 SLC7A8 SLF1 SMAD3 SMG1 SMIM3 SMOX SMPDL3A SMTN SMURF2 SMYD4 SNAI2 SNIP1 SNRNP48 SNX8 SOCS2 SOCS3 SORBS2 SOS1 SOX13 SPANXB1 SPATA4 SPATA6 SPDYA SPSB3 SPTBN1 SPTLC2 SRGAP1 SRPX SS18L1 SS18L2 SSH2 SSX2IP ST3GAL1 ST3GAL5 STAMBPL1 STC1 STC2 STK24 STK40 STOM STXBP6 SULT1A1 SULT1A4 SUSD6 SWT1 SYBU TACC1 TAF5L TANC2 TAS2R5 TBC1D14 TBC1D31 TBC1D4 TBL1X TBX15 TBX2 TCAIM TCEAL6 TEDC2 TENT5B TESK2 TFAP2A TFPI TGFB1I1 TGFBR3 TGIF1 THEM6 THNSL1 TIPARP TIPE3 TIRAP TLE1 TLE3 TLE4 TMED5 TMEM164 TMEM170A TMEM204 TMEM216 TMEM236 TMEM245 TMEM64 TMEM87A TMOD3 TNFAIP3 TNFRSF10D TNFRSF11B TNFRSF12A TNFRSF19 TNFRSF1A TNFRSF21 TNPO1 TNRC6B TOGARAM2 TOP1 TP53INP1 TPM1 TPST1 TRABD2A TRAF3IP2 TRAK1 TRIM33 TRIM4 TRIM8 TRIP6 TRMT1L TRPM4 TRPV1 TSC22D1 TSC22D3 TSHZ1 TSKU TSPAN4 TSPAN9 TSPYL2 TST TTC31 TTC39B TUBB2B TUFT1 TUSC1 TUT4 TXNIP TYSND1 UACA UBASH3B UBE2T UBQLN3 UGCG UGGT2 UGP2 ULK1 UMOD UNC119 UPK1B USP46 UXS1 VDR VGLL3 VGLL4 VIPAS39 VIPR1 VPS37C WDR20 WDR31 WDR33 WDR4 WDR86 WIPI1 WNT5A WTAP WWC1 XPC YPEL2 ZBTB18 ZBTB34 ZBTB48 ZC3H12C ZCCHC14 ZCCHC17 ZDHHC9 ZFAND5 ZFP36L2 ZNF101 ZNF189 ZNF200 ZNF224 ZNF30 ZNF425 ZNF462 ZNF585A ZNF627 ZNF74 ZNF800 ZNF816 ZNF827 ZNRF3 ZSCAN32 ZSCAN5A ZSWIM4 ZXDC ZYX
